Paper: PMC10246347
Source: Rummagene, which extracts columns of genes from supplementary tables. Genes are given as human symbols even where the study used another organism, and not in the table's order.

Column: 12859_2023_5340_MOESM7_ESM.xlsx-GATA1_HDAC_PPI-Supplementary_Table_9_GATA1-HDAC2_regulatory_network_Nodes_proteins_are_represented_both_as_official_gene_names_and_taxon; 12859_2023_5340_MOESM7_ESM.xlsx-GATA1_HDAC_PPI-Unnamed_1
Caption: Additional file 7. Supplementary Table 9. GATA1-HDAC2 regulatory network. Nodesare represented both as official gene names and taxon. Ensembl protein IDs. The table reports whether a node is known to be expressed in leukemia cellsor not. The combined score only considers the contribution of experimental evidence, coexpression analysis, and curated database informationto support the interactions, and it must be greater than or equal to 0.4. This ensures that only high-confidence interactions are included. Other scores are reported for completeness: homology relationship, literature textmining, closeness on chromosome, gene fusion partners, phylogenetic relationship. Note that the table is redundant
Genes (231): MYH9, SERPINH1, NDUFV2, NOTCH1, H4C8, CDYL, INO80C, COL9A1, CAPZB, SH3GL1, KSR1, GOLIM4, MAPK13, DEDD2, ST3GAL4, EPAS1, FUBP3, GATA6, PPP1R15A, MYO1D, TUBB1, EPB41L1, FBLN2, GATA1, CLIP1, STIM2, HSPG2, NDST1, HDAC11, PPARGC1B, SNX27, BSG, GLB1, KAT6A, AP1M1, SLC4A1, ZC3HAV1, LMO2, CSF2, SAMSN1, GATA2, UBE2H, ELF1, FOSL2, KRT2, SLC2A1, LAPTM5, RAPGEF5, PRAM1, FOXO3, IL6R, KCNH2, SP4, CFLAR, CALML3, TGM2, RSAD2, ATP2A3, RAI14, ATP2B4, PRKCB, PRKAR2B, GOLGA4, COL23A1, BPTF, LY86, E2F2, TULP2, RRAGC, ANPEP, CAP1, CTSB, CEBPE, SORBS1, SGMS1, MEIS1, PLXNA2, SPOCD1, KCND1, BCR, SNAI3, GAB1, TNFRSF1B, CDC14A, DCTN6, SPTB, RXRA, ITGB5, ZFP36, PSAP, UBE2O, KCNK1, SETD3, SH3BP5, WDR59, EWSR1, ZFPM2, HS3ST3A1, CUL4A, SPN, KIF2A, ANKRD9, UBR5, CDT1, CPOX, ARID1A, PKP1, ANK1, STIM1, C2CD2, CCND3, FGFR3, SKAP1, AGO2, ACVR1, JARID2, ABL1, HK1, MICAL2, DOK2, UCK2, GPR37L1, ARID3A, RPS6KA2, SMAD3, CUX1, TNIP1, NLK, TNFAIP3, NOS3, MBNL1, ACSF3, CORO1C, EPB41, BMP2K, GADD45A, NEK6, COX7C, PRKCA, COX4I2, AFF1, DPF3, SLC7A8, MAP3K5, IQGAP2, TNIK, PTPRJ, MYO18A, ZMIZ1, ALDH2, RPS6KA1, CDH23, GYPC, TRIM63, ST6GAL1, HIVEP1, ORAI2, OR10V1, S1PR1, PICALM, KCNN3, NPRL3, RAP1A, TFRC, PIP5K1B, TUBA1B, ADAMTS14, UCHL5, RAP1GAP, UBASH3B, DNMT3A, COMMD7, DMAP1, ITPR1, MAPKAPK2, ZFPM1, DNAI2, CSF3, LIPC, ST3GAL2, MYLIP, EPM2AIP1, FNTB, IL10, ST3GAL5, COL1A1, MICAL3, PIM1, MED29, MAN1A1, RHAG, UROD, FABP6, UBE2V1, FOXO1, FTH1, ZBTB16, ACTB, NUP153, DNAJC6, KRT19, PRKAB1, SEC14L1, HEXIM2, RHOG, ARRB1, PPP1R9B, ACSL6, CPEB4, MARK3, CALM2, CREB3L3, C10orf71, CSF3R, KLC2, GNA12, HEXIM1, G6PC2, EPHA2, CDH1, CREB3L2, KCNQ4, LEO1, LEF1, DEGS1, OSBPL6, GLUL, PTK2B, ABCC4, PHF21A, CMPK2

Column: 12859_2023_5340_MOESM1_ESM.pdf-0-Target_Gene
Caption: Multiple Sample Peak Calling (MSPC [8, 9]) and Irreproducible Discovery Rate (IDR [**1**)  Additional file 1. Supplementary Tables, Figures, Methods and Results
Genes (22): ZSCAN29, ETV6, KAT8, HNRNPLL, SIN3A, IRF1, PML, ZC3H11A, ZNF316, SMAD2, HDAC2, YY1, BACH1, CDC5L, TRIP13, FUS, FIP1L1, MYC, TCF12, GATA1, MAFK, DACH1

Column: 12859_2023_5340_MOESM1_ESM.pdf-1-Target_Gene
Caption: Multiple Sample Peak Calling (MSPC [8, 9]) and Irreproducible Discovery Rate (IDR [**1**)  Additional file 1. Supplementary Tables, Figures, Methods and Results
Genes (26): E4F1, THRA, MNT, GTF2E2, MLLT1, CCAR2, TOE1, NRF1, THRAP3, SREBF1, SIN3B, ZNF318, ZNF592, NUFIP1, NCOA1, GATAD2B, ZBED1, AFF1, KDM1A, DNMT1, MTA3, DDX20, TRIM25, HMBOX1, RUNX1, KHSRP

Column: 12859_2023_5340_MOESM5_ESM.xlsx-MSPC_peaksets-Supplementary_Table_7_Peak_counts_in_each_replicate_as_well_as_for_MSPC_IDR_and_ChIP-R_results_for_both_K562_and_MCF7_analyses
Caption: rescues critical genome-wide TF enrichments that would be lost otherwise. In addition, Additional file **5**  Additional file 5. Supplementary Table 7. Peak counts in each replicate, as well as for MSPC, IDR and ChIP-R results, for both K562 and MCF7 analyses
Genes (40): RUNX1, TOE1, SMARCA4, CDC5L, TRIM25, TCF12, ZNF316, ATF3, HMBOX1, MTA3, HDAC2, NRF1, CCAR2, ZSCAN29, GTF2E2, GATA1, FIP1L1, ZC3H11A, IRF1, DDX20, SIN3B, KHSRP, ZBED1, NUFIP1, HNRNPLL, PML, KAT8, YY1, MYC, THRA, AFF1, MLLT1, SREBF1, TRIP13, MAFK, ZNF318, GATAD2B, DNMT1, FUS, THRAP3
